Paper: PMC8358118
Source: Rummagene, which extracts columns of genes from supplementary tables. Genes are given as human symbols even where the study used another organism, and not in the table's order.

Column: Table2.XLS-Sheet1-Overlapping_genes_of_SJT_and_RA
Caption: Click here for additional data file
Genes (292): ABCC1, ABCG2, ABL1, ACE, ACHE, ADAM10, ADAM17, ADIPOQ, ADORA1, ADORA2A, ADORA2B, ADORA3, ADRA2B, ADRA2C, ADRB2, AGTR1, AHR, AKR1B1, AKT1, AKT2, ALDH2, ALOX12, ALOX15, ALOX5, ALPL, ANPEP, APOB, AR, ATR, BAX, BBC3, BCHE, BCL2, BCL2L1, BIRC5, BLK, BMP4, BMX, BRAF, BTK, CA1, CA2, CA3, CA4, CASP3, CASP8, CASP9, CAT, CAV1, CCL2, CCNA2, CCNB1, CCND1, CD14, CD40LG, CDC25B, CDC42, CDK1, CDK2, CDK4, CDKN1A, CFD, CFTR, CHRM2, CHRM3, CHUK, CNR2, COL1A1, COL3A1, COMT, CRP, CSF1R, CSK, CTSD, CTSL, CXCL10, CXCL11, CXCL2, CXCL8, CXCR2, CYCS, CYP11B2, CYP19A1, CYP1A1, CYP1A2, CYP2D6, CYP3A4, DCAF5, DHFR, DRD2, DRD3, DRD4, DYRK1A, E2F2, EGF, EGFR, EGLN1, EIF4H, EP300, EPHA1, EPHA2, EPHB2, EPHB4, ERBB2, ERBB3, ERN1, ESR1, ESR2, ESRRB, F3, FGFR1, FGR, FN1, FOS, FOSL1, FOSL2, FPR2, FTO, FUT7, FYN, GOT1, GRK2, GRM5, GSK3B, GSR, GSTM1, GSTP1, HAS2, HDAC1, HDAC2, HDAC6, HIF1A, HMGCR, HMOX1, HSD11B1, HSD3B2, HSF1, HSP90AA1, HSP90AB1, HSP90B1, HSPB1, HTR3A, ICAM1, IDO1, IFNG, IGF1R, IGF2, IGFBP3, IKBKB, IL10, IL1A, IL1B, IL2, IL4, IL6, ILK, INSR, IRF1, JUN, KDM6B, KDR, KIT, LBP, LCK, LDHB, LDLR, LTA4H, LYN, MAOA, MAP2K1, MAPK1, MAPK10, MAPK14, MAPK3, MAPK8, MAPK9, MAPKAPK2, MB, MCL1, MDM2, MET, MIF, MMP1, MMP12, MMP13, MMP14, MMP16, MMP2, MMP3, MMP7, MMP8, MMP9, MPO, MST1R, MTNR1A, MTNR1B, MTOR, MTTP, MYC, NCF1, NCOR2, NFATC1, NFE2L2, NFKBIA, NOS2, NOS3, NOX5, NQO1, NR1H4, NR1I2, NR1I3, NR3C1, NR3C2, NTRK1, ODC1, OLR1, OPRD1, OPRM1, PARP1, PCNA, PDE7A, PDGFRB, PDK1, PGK1, PGR, PIK3CA, PIK3CB, PIK3CD, PIK3CG, PLAT, PLAU, PLB1, PLK1, PON1, PPARA, PPARD, PPARG, PRF1, PRKCA, PRKCB, PRKCD, PRKCZ, PTGER3, PTGS1, PTGS2, PTPN1, RAC1, RAF1, RB1, RELA, RPS6KB1, RUNX2, RXRB, SELE, SERPINE1, SIRT1, SLC6A3, SLC6A4, SLPI, SOAT1, SOAT2, SOD1, SPP1, SRC, SREBF1, STAT1, STAT3, SYK, TEK, TGFBR2, TGM2, THBD, TLR9, TNF, TNFSF15, TOP1, TP63, TPMT, TSPO, TTR, TXK, TYMS, TYR, TYRO3, UGT1A1, VCAM1, VCP, VEGFA, WEE1, XDH, YWHAG, ZAP70

Column: Table3.XLSX-Sheet1-PL
Caption: Click here for additional data file
Genes (49): ACHE, ADRB2, AHR, AKT1, ALOX5, AR, BAX, BCL2, CASP3, CASP8, CASP9, CAT, CD14, CHRM2, CHRM3, CYP1A1, CYP1A2, CYP3A4, ESR1, GSTM1, GSTP1, HAS2, HMOX1, ICAM1, IKBKB, IL6, INSR, JUN, LBP, MAPK8, MMP1, NOS2, NR1I2, NR1I3, NR3C2, OPRM1, PGR, PON1, PPARG, PRKCA, PTGS1, PTGS2, RELA, SELE, SLC6A4, SLPI, STAT1, TNFSF15, VCAM1

Column: Table3.XLSX-Sheet1-LS
Caption: Click here for additional data file
Genes (15): ADRB2, AR, CCNA2, ESR1, ESR2, GSK3B, KDR, MAPK14, NOS2, NR3C1, NR3C2, PGR, PPARG, PTGS1, PTGS2

Column: Table3.XLSX-Sheet1-AS; Table3.XLSX-Sheet1-CC
Caption: Click here for additional data file
Genes (27): ADH1C, ADRA1A, ADRA1B, ADRA2A, ADRB1, ADRB2, AKR1B1, BAX, BCL2, CASP3, CASP8, CASP9, CHRM2, CHRM3, JUN, LTA4H, MAOA, NR3C2, OPRM1, PGR, PLAU, PON1, PRKCA, PTGS1, PTGS2, SLC6A3, SLC6A4

Column: Table3.XLSX-Sheet1-AP
Caption: Click here for additional data file
Genes (19): ACHE, ADRB2, AR, BAX, BCL2, CASP3, CASP8, CASP9, CHRM2, CHRM3, ESR1, JUN, OPRM1, PGR, PON1, PRKCA, PTGS1, PTGS2, SLC6A4

Column: Table3.XLSX-Sheet1-ST
Caption: Click here for additional data file
Genes (22): ADRA1A, ADRA1B, ADRB2, BAX, BCL2, CASP3, CASP8, CASP9, CHRM1, CHRM2, CHRM3, CHRM4, CHRNA2, GABRA1, JUN, OPRM1, PGR, PON1, PRKCA, PTGS1, PTGS2, SLC6A4

Column: Table3.XLSX-Sheet1-GU
Caption: Click here for additional data file
Genes (145): ABCC1, ABCG2, ACACA, ACHE, ADIPOQ, ADRB2, AHR, AKR1B1, AKT1, ALOX5, APOB, AR, BAX, BCL2, BCL2L1, BIRC5, CASP3, CASP8, CASP9, CAT, CAV1, CCL2, CCNA2, CCNB1, CCND1, CD40LG, CDKN1A, CHRM2, CHRM3, CHUK, COL1A1, COL3A1, CRP, CTSD, CXCL10, CXCL11, CXCL2, CXCL8, CYP1A1, CYP1A2, CYP3A4, DCAF5, E2F2, EGF, EGFR, ERBB2, ERBB3, ESR1, ESR2, F3, FOS, FOSL2, GOT1, GSK3B, GSR, GSTM1, GSTP1, HAS2, HIF1A, HMGCR, HMOX1, HSD3B2, HSF1, HSPB1, HTR3A, ICAM1, IFNG, IGF2, IGFBP3, IKBKB, IL10, IL1A, IL1B, IL2, IL4, IL6, INSR, IRF1, JUN, KDR, LDLR, LTA4H, MAPK1, MAPK10, MAPK14, MAPK3, MAPK8, MMP1, MMP2, MMP3, MMP9, MPO, MTTP, MYC, NCF1, NFE2L2, NFKBIA, NOS2, NOS3, NQO1, NR1I2, NR1I3, NR3C2, ODC1, OLR1, OPRD1, OPRM1, PARP1, PGR, PLAT, PLAU, PLB1, PON1, PPARA, PPARD, PPARG, PRKCA, PRKCB, PTGER3, PTGS1, PTGS2, RAF1, RB1, RELA, RUNX2, RXRB, SELE, SERPINE1, SLC6A3, SLC6A4, SLPI, SOAT1, SOAT2, SOD1, SPP1, SREBF1, STAT1, STAT3, THBD, TNFSF15, TOP1, TP63, UGT1A1, VCAM1, VEGFA

Column: Table3.XLSX-Sheet1-SS
Caption: Click here for additional data file
Genes (43): ACHE, ADRB2, AKR1B1, AR, BAX, BCL2, CASP3, CASP8, CASP9, CAT, CCNA2, CCNB1, CDKN1A, CHRM2, CHRM3, ESR1, ESR2, GSK3B, HAS2, HSD3B2, IL1B, IL4, JUN, LTA4H, MAOA, MAPK14, MYC, NOS2, NR3C2, OPRM1, PCNA, PGR, PLAU, PON1, PPARG, PRKCA, PRKCD, PTGS1, PTGS2, SLC6A3, SLC6A4, TNFSF15, TP63

Column: Table3.XLSX-Sheet1-CS
Caption: Click here for additional data file
Genes (21): ADH1C, ADRA1A, ADRA1B, ADRA1D, ADRA2A, ADRB1, ADRB2, AKR1B1, CHRM1, CHRM2, CHRM3, HTR3A, LTA4H, MAOA, NR3C2, OPRM1, PGR, PLAU, PTGS1, PTGS2, SLC6A3

Column: Table3.XLSX-Sheet1-AB
Caption: Click here for additional data file
Genes (131): ABCG2, ACHE, ADRB2, AHR, AKR1B1, AKT1, ALOX12, ALOX5, AR, BAX, BBC3, BCL2, BCL2L1, BIRC5, CASP3, CASP8, CASP9, CAV1, CCL2, CCNB1, CCND1, CD40LG, CDKN1A, CHRM2, CHRM3, CHUK, COL1A1, COL3A1, CRP, CTSD, CXCL10, CXCL11, CXCL2, CXCL8, CYCS, CYP1A1, CYP1A2, CYP3A4, DCAF5, E2F2, EGF, EGFR, EGLN1, ERBB2, ERBB3, ESR1, ESR2, F3, FN1, FOS, FOSL1, FOSL2, GSK3B, GSTM1, GSTP1, HAS2, HIF1A, HMOX1, HSF1, HSPB1, ICAM1, IFNG, IGF2, IGFBP3, IKBKB, IL10, IL1A, IL1B, IL2, IL6, INSR, IRF1, JUN, KDR, LTA4H, MAOA, MAPK1, MAPK14, MAPK8, MCL1, MMP1, MMP2, MMP3, MMP9, MPO, MYC, NCF1, NFATC1, NFE2L2, NFKBIA, NOS2, NOS3, NOX5, NQO1, NR1I2, NR1I3, NR3C2, ODC1, OPRM1, PARP1, PGR, PLAT, PLAU, PON1, PPARA, PPARD, PPARG, PRKCA, PRKCB, PRKCD, PTGER3, PTGS1, PTGS2, RAF1, RB1, RELA, RUNX2, SELE, SERPINE1, SLC6A3, SLC6A4, SLPI, SOD1, SPP1, STAT1, THBD, TNFSF15, TOP1, TP63, VCAM1, VEGFA

Column: Table3.XLSX-Sheet1-TC
Caption: Click here for additional data file
Genes (104): ABCG2, ACHE, ADRB2, AHR, AKR1B1, AKT1, ALOX5, AR, BAX, BCL2, BCL2L1, BIRC5, CASP3, CASP8, CASP9, CAV1, CCL2, CCNB1, CCND1, CD40LG, CDKN1A, CHUK, COL1A1, COL3A1, CRP, CTSD, CXCL10, CXCL11, CXCL2, CXCL8, CYP1A1, CYP1A2, CYP3A4, DCAF5, E2F2, EGF, EGFR, ERBB2, ERBB3, F3, FOS, GSTM1, GSTP1, HAS2, HIF1A, HMOX1, HSF1, HSPB1, ICAM1, IFNG, IGF2, IGFBP3, IL10, IL1A, IL1B, IL2, IL6, INSR, IRF1, JUN, MAPK1, MMP1, MMP2, MMP3, MMP9, MPO, MYC, NCF1, NFE2L2, NFKBIA, NOS3, NQO1, NR1I2, NR1I3, NR3C2, ODC1, PARP1, PGR, PLAT, PLAU, PON1, PPARA, PPARD, PPARG, PRKCA, PRKCB, PTGER3, PTGS1, PTGS2, RAF1, RB1, RELA, RUNX2, SELE, SERPINE1, SOD1, SPP1, STAT1, THBD, TNFSF15, TOP1, TP63, VCAM1, VEGFA

Column: Table3.XLSX-Sheet1-TS
Caption: Click here for additional data file
Genes (6): MMP9, TYR, TYRO3, WEE1, YWHAG, ZAP70

Column: fphar-12-694507.nxml--Gene_symbol
Caption: the score of relevance, the top 30 genes were screen out. As shown in **Table 1**  Top 30 genes related with RA diseaseIL6HLA-DRB1IL10PTPN22TNFSTAT4MIFCTLA4PADI4TNFRSF1AIL2RALTATLR4HLA-BHLA-DQB1IL2RBLACC1CCR6HLA-DQA1IL1BIRF5CIITAACP5CRPIL23RNLRP1COL2A1FASMMP3IL17A
Genes (30): ACP5, CCR6, CIITA, COL2A1, CRP, CTLA4, FAS, HLA-B, HLA-DQA1, HLA-DQB1, HLA-DRB1, IL10, IL17A, IL1B, IL23R, IL2RA, IL2RB, IL6, IRF5, LACC1, LTA, MIF, MMP3, NLRP1, PADI4, PTPN22, STAT4, TLR4, TNF, TNFRSF1A
